Paper: PMC8749957 (part 2 of 3)
Gene lists read by software from the paper's tables and supplementary files (Rummagene). Names were converted to human gene symbols, whatever the organism studied; row order is not kept.

Column: pr1c00743_si_002.xlsx-Datasets_for_Fig_4A_4C-Unnamed_2
Caption: pr1c00743_si_002.xlsx
Genes (2443): A2M, AAMP, AAR2, AARS1, AASDHPPT, AATF, ABCE1, ABCF1, ABCF2, ABL2, ABRACL, ACAA2, ACADVL, ACAN, ACAP1, ACAT1, ACAT2, ACBD3, ACE, ACHE, ACIN1, ACLY, ACO1, ACO2, ACOT7, ACOT9, ACP5, ACSL4, ACTB, ACTG1, ACTL6A, ACTN1, ACTN4, ACTR2, ACTR3, ADAM10, ADAM12, ADAM23, ADAM9, ADAMTS1, ADAMTS13, ADAMTS3, ADAMTS4, ADD1, ADGRG6, ADGRL2, ADH5, ADISSP, ADK, ADM, ADNP, ADPRHL1, ADRM1, ADSL, ADSS2, AEBP1, AEBP2, AFAP1L2, AGRN, AGT, AHCTF1, AHCY, AHCYL1, AHNAK, AHSA1, AHSG, AIFM1, AIMP1, AIMP2, AIP, AK1, AK2, AK3, AKAP12, AKAP8, AKAP8L, AKAP9, AKR1A1, AKR1B1, AKT1S1, ALCAM, ALDH16A1, ALDH18A1, ALDH1A1, ALDH1A3, ALDH1L1, ALDH8A1, ALDH9A1, ALDOA, ALDOB, ALDOC, ALPK2, ALYREF, AMOTL1, AMOTL2, AMPD2, AMPH, ANGPT1, ANGPTL3, ANGPTL6, ANKHD1, ANKRD13A, ANKRD40, ANKS1A, ANLN, ANP32A, ANP32B, ANP32E, ANTXR1, ANXA1, ANXA11, ANXA3, ANXA4, ANXA5, ANXA6, AOC3, AP1G1, AP1S2, AP2A1, AP2B1, APEH, APEX1, API5, APIP, APLP2, APMAP, APOA1, APOB, APOBEC3C, APOC1, APOC3, APOD, APOE, APOL2, APOM, APP, APPL1, APRT, ARCN1, ARF4, ARF5, ARFGAP2, ARGLU1, ARHGAP1, ARHGAP17, ARHGAP18, ARHGAP31, ARHGDIA, ARHGEF1, ARHGEF18, ARID1A, ARID4B, ARK2N, ARL6IP1, ARL6IP4, ARMC6, ARPC1A, ARPC1B, ARPC2, ARPC3, ARPC4, ARPC5, ARPC5L, ARPP19, ARSA, ART3, ASAH1, ASPH, ASPN, ASS1, ATAD3B, ATF6, ATF6B, ATG3, ATIC, ATL2, ATL3, ATOX1, ATP1A1, ATP1B3, ATP2A2, ATP5F1A, ATP5F1B, ATP5F1D, ATP5IF1, ATP5PB, ATP5PF, ATP6AP2, ATP6V1A, ATP6V1C1, ATP6V1F, ATRN, ATRX, ATXN10, ATXN2L, AXDND1, AXL, AZGP1, B2M, B3GAT3, B4GALT1, B4GALT4, B4GALT5, B4GAT1, BABAM1, BACH1, BAG2, BAG3, BAG4, BAG6, BAMBI, BASP1, BAX, BBLN, BCAP29, BCAP31, BCAR1, BCAS2, BCAT1, BCL10, BCL2L15, BCL9, BCLAF1, BGN, BHMT, BHMT2, BICD1, BICD2, BID, BIN1, BLMH, BLOC1S2, BLVRA, BLVRB, BMP1, BMP2, BMS1, BOD1L1, BOLA2, BPNT2, BRK1, BSDC1, BSG, BST1, BTD, BTF3, BTF3L4, BUB3, BUD31, BZW1, C12orf57, C17orf75, C1QBP, C1QTNF3, C1R, C1S, C1orf174, C2, C3, C6, C8B, C9orf40, C9orf78, CA12, CACNA2D1, CACYBP, CAD, CADM1, CALB2, CALCOCO1, CALCOCO2, CALD1, CALM3, CALML3, CALML5, CALR, CALU, CAND1, CANX, CAP1, CAP2, CAPG, CAPN1, CAPN12, CAPN2, CAPNS1, CAPRIN1, CAPZA1, CAPZA2, CAPZB, CARHSP1, CARS1, CASK, CASP14, CASP3, CAST, CAT, CAVIN1, CAVIN2, CBFB, CBLN4, CBR1, CBS, CBX1, CBX3, CBX5, CC2D1A, CCAR1, CCAR2, CCDC12, CCDC124, CCDC126, CCDC154, CCDC30, CCDC43, CCDC47, CCDC50, CCDC6, CCDC86, CCDC9, CCDC91, CCN1, CCN2, CCNK, CCS, CCT2, CCT3, CCT4, CCT5, CCT6A, CCT6B, CCT7, CCT8, CD109, CD276, CD2AP, CD2BP2, CD44, CD59, CD74, CD81, CD9, CDC37, CDC42, CDC42EP4, CDC5L, CDH11, CDH13, CDH19, CDH2, CDK1, CDK12, CDK6, CDKN2AIP, CDSN, CDV3, CEMIP, CEMIP2, CENPF, CEP170, CEP44, CETN2, CETN3, CFB, CFD, CFH, CFI, CFL1, CFL2, CGREF1, CHAD, CHCHD3, CHCHD4, CHCHD5, CHD4, CHID1, CHMP1A, CHMP2A, CHMP2B, CHMP4A, CHMP4B, CHMP5, CHORDC1, CHRAC1, CHRDL1, CHST11, CHST14, CHST3, CHTOP, CIAPIN1, CILP2, CIRBP, CKAP2, CKAP4, CKAP5, CKB, CKM, CLASP2, CLASRP, CLEC11A, CLEC3B, CLIC1, CLIC4, CLINT1, CLIP1, CLIP2, CLNS1A, CLPTM1, CLSTN1, CLTA, CLTB, CLTC, CLU, CLUH, CMPK1, CNBP, CNDP2, CNN2, CNN3, CNOT10, CNOT12, CNOT3, CNOT4, CNP, CNPY2, CNPY3, CNTN1, COA4, COA7, COCH, COL11A1, COL12A1, COL15A1, COL18A1, COL19A1, COL1A1, COL1A2, COL2A1, COL4A1, COL4A2, COL5A1, COL5A2, COL5A3, COL6A1, COL6A2, COL6A3, COL8A1, COL9A3, COLEC10, COLEC12, COLGALT1, COMP, COPA, COPB1, COPB2, COPE, COPG1, COPRS, COPS2, COPS3, COPS4, COPZ1, CORO1A, CORO1B, CORO1C, COTL1, COX17, COX4I1, COX5B, COX6B1, COX7A2, CP, CPNE1, CPNE3, CPOX, CPPED1, CPSF3, CPSF6, CPSF7, CRABP2, CREG1, CRELD1, CRELD2, CRIM1, CRIPT, CRISPLD1, CRK, CRKL, CRNN, CROCC, CRTAP, CRYZ, CS, CSDE1, CSE1L, CSF1, CSKMT, CSN1S1, CSN2, CSNK2B, CSPG4, CSRP1, CSRP2, CST3, CSTA, CSTF1, CTDP1, CTHRC1, CTNNA1, CTNNA2, CTNNB1, CTNNBL1, CTNND1, CTPS1, CTR9, CTSA, CTSB, CTSC, CTSD, CTSF, CTSK, CTSL, CTSS, CTSV, CTSZ, CTTN, CTTNBP2NL, CUL3, CUL4B, CUTA, CUX1, CWC15, CX3CL1, CXCL1, CXCL8, CYB5A, CYCS, CYRIB, CZIB, DAB2, DAG1, DARS1, DAXX, DAZAP1, DBI, DBN1, DBNL, DCBLD2, DCD, DCHS1, DCTN1, DCTN2, DCTN3, DCTPP1, DCUN1D1, DDAH1, DDAH2, DDB1, DDI2, DDX17, DDX21, DDX27, DDX39A, DDX39B, DDX46, DDX47, DDX5, DDX6, DECR1, DEK, DENR, DFFA, DHPS, DHX15, DHX9, DIABLO, DIAPH1, DIDO1, DIP2B, DIPK2B, DIS3, DKC1, DKK1, DKK3, DLAT, DLG1, DLGAP5, DLST, DMBT1, DNAI1, DNAJA1, DNAJA2, DNAJB1, DNAJB11, DNAJB2, DNAJB4, DNAJB6, DNAJB9, DNAJC21, DNAJC3, DNAJC7, DNAJC8, DNAJC9, DNASE2, DNM1L, DNM2, DNMT1, DNTTIP2, DOHH, DPF2, DPP3, DPY30, DPYD, DPYS, DPYSL2, DPYSL3, DR1, DRAP1, DRG1, DSC1, DSC3, DSG1, DSP, DSTN, DTD1, DTNBP1, DUSP3, DUT, DYNC1H1, DYNC1I2, DYNC1LI1, DYNC1LI2, DYNLT1, DYNLT3, EBNA1BP2, ECHS1, ECI1, ECM1, EDC4, EDF1, EDIL3, EEA1, EEF1B2, EEF1D, EEF1E1, EEF1G, EEF2, EFEMP1, EFHD1, EFHD2, EFNA1, EFNA5, EFTUD2, EGFR, EHBP1L1, EHD1, EHD3, EHD4, EIF1AD, EIF2A, EIF2B2, EIF2S1, EIF2S2, EIF3A, EIF3B, EIF3D, EIF3E, EIF3F, EIF3G, EIF3H, EIF3I, EIF3J, EIF3K, EIF3L, EIF3M, EIF4A1, EIF4A2, EIF4A3, EIF4B, EIF4E, EIF4EBP1, EIF4G1, EIF4G2, EIF4G3, EIF4H, EIF5, EIF5B, EIF6, ELAVL1, ELOB, ELOC, EMILIN1, EML2, EML4, ENAH, ENO1, ENO2, ENO3, ENPP1, ENPP2, ENSA, EPB41, EPB41L2, EPB41L3, EPDR1, EPHA2, EPHA3, EPHB2, EPRS1, EPS15, EPS15L1, ERAP1, ERC1, ERH, ERLEC1, ERLIN2, ERO1A, ERO1B, ERP29, ERP44, ESD, ESF1, ESYT1, ETF1, ETFA, ETFB, ETHE1, ETS1, EWSR1, EXOSC3, EXOSC4, EXOSC7, EXOSC8, EXOSC9, EXT1, EXT2, EZR, F10, F13A1, F9, FABP1, FABP3, FABP5, FAF1, FAH, FAM107B, FAM117B, FAM120A, FAM184A, FAM20B, FAM20C, FAM3C, FAM50A, FAM53C, FAM76B, FAP, FARSA, FARSB, FASN, FAT1, FAT4, FBL, FBLIM1, FBN1, FBN2, FBXO6, FCGBP, FDPS, FEN1, FERMT2, FERMT3, FGFBP2, FGFRL1, FGG, FH, FHL1, FHL2, FHL3, FIP1L1, FKBP10, FKBP15, FKBP1A, FKBP4, FKBP9, FLII, FLNA, FLNB, FLNC, FLRT3, FLT1, FMOD, FN1, FNBP1L, FNBP4, FNTA, FOSB, FOSL1, FOSL2, FOXO3, FRMD6, FSCN1, FSD1, FSIP2, FST, FSTL1, FSTL3, FTH1, FUBP1, FUCA2, FUS, FXR1, FYCO1, G3BP1, G3BP2, G6PD, GABPA, GAL, GALK1, GALNT2, GANAB, GAPDH, GART, GATAD2A, GATD3, GBA1, GBP1, GBP2, GCC1, GCLM, GCN1, GDF15, GDI1, GDI2, GDNF, GET3, GET4, GFPT1, GGCT, GGCX, GGH, GID8, GIGYF2, GLG1, GLIPR2, GLO1, GLOD4, GLRX3, GLRX5, GLS, GM2A, GMFB, GMNN, GMPPB, GMPS, GNB1, GNG12, GNPTG, GNS, GOLGA2, GOLGA3, GOLGA4, GOLGB1, GOLIM4, GOLM1, GOLM2, GOPC, GORASP2, GPALPP1, GPATCH11, GPATCH4, GPATCH8, GPC1, GPC6, GPI, GPN1, GPNMB, GPS1, GPX3, GRAP, GRB2, GRIPAP1, GRN, GRPEL1, GRSF1, GRWD1, GSK3A, GSN, GSS, GSTK1, GSTO1, GSTP1, GTF2E1, GTF2F1, GTF2F2, GTF2I, GTF3C4, GYG1, H1-0, H1-10, H1-2, H1-5, H4C1, HABP2, HADHA, HADHB, HAPLN1, HAPLN3, HARS1, HAT1, HBA1, HBS1L, HCFC1, HDAC1, HDAC2, HDDC2, HDGF, HDGFL2, HDLBP, HEBP2, HEXA, HEXB, HEXIM1, HGD, HGFAC, HGS, HINT1, HIRIP3, HK1, HK2, HLA-A, HLA-B, HLA-C, HLA-E, HLA-G, HMCN1, HMG20A, HMGA1, HMGA2, HMGB1, HMGB2, HMGB3, HMGN1, HMGN5, HNRNPA0, HNRNPA2B1, HNRNPA3, HNRNPAB, HNRNPC, HNRNPD, HNRNPDL, HNRNPF, HNRNPH1, HNRNPH3, HNRNPK, HNRNPL, HNRNPM, HNRNPR, HNRNPU, HNRNPUL1, HNRNPUL2, HOMER3, HOOK3, HP, HP1BP3, HPCAL1, HPD, HPRT1, HPX, HRG, HSBP1, HSD17B10, HSD17B4, HSP90AA1, HSP90AB1, HSP90B1, HSPA13, HSPA2, HSPA4, HSPA4L, HSPA5, HSPA6, HSPA8, HSPA9, HSPB1, HSPD1, HSPE1, HSPG2, HSPH1, HTATSF1, HTRA1, HTRA2, HUWE1, HYOU1, HYPK, IARS1, ICAM1, ICOSLG, IDE, IDH1, IFI30, IFIT3, IFT25, IGBP1, IGF1, IGF2, IGF2BP3, IGF2R, IGFALS, IGFBP2, IGFBP3, IGFBP4, IGFBP5, IGFBP6, IGFBP7, IGSF3, IK, IKBKG, IL17RA, IL1RAP, IL24, IL6ST, ILF2, ILF3, ILK, ILKAP, IMMT, IMPA1, IMPDH2, INA, INF2, ING1, INHBA, INTS3, IPO5, IPO7, IPO9, IQGAP1, IRF2BP1, IRF2BP2, IRF2BPL, IRGQ, IRS2, IST1, ISY1, ISYNA1, ITGA2, ITGA3, ITGA4, ITGA5, ITGAV, ITGB1, ITGB5, ITIH5, ITM2B, JAG1, JAGN1, JCHAIN, JMJD1C, JPT1, JUN, JUNB, JUND, JUP, KARS1, KATNAL2, KCNH5, KCTD10, KCTD5, KHDC4, KHDRBS1, KHSRP, KIAA0319L, KIAA1143, KIF15, KIF1A, KIF23, KIF2A, KIF2C, KIF4A, KIF5B, KIFC1, KIRREL1, KLC1, KLC2, KPNA1, KPNA2, KPNA3, KPNA4, KPNA6, KPNB1, KPRP, KRI1, KRT18, KRT6B, KTN1, L1CAM, LACTB2, LALBA, LAMA1, LAMA2, LAMA4, LAMA5, LAMB1, LAMB2, LAMB3, LAMC1, LAMP1, LANCL2, LAP3, LARP1, LARP4, LARP4B, LARS1, LAS1L, LASP1, LAYN, LBH, LCAT, LCN1, LCN2, LDHA, LDHB, LDLR, LEO1, LETM1, LGALS1, LGALS3, LGALS3BP, LGALS7, LGI3, LGMN, LGSN, LIF, LIMA1, LIMS1, LIPA, LMAN1, LMAN2, LMNA, LMNB1, LMNB2, LONP1, LOXL2, LOXL3, LOXL4, LPL, LPP, LRP1, LRP2, LRPPRC, LRRC47, LRRC8E, LRRFIP1, LRRFIP2, LRRN1, LSM12, LSM14A, LSM2, LSM3, LSM5, LSM8, LTA4H, LTBP1, LTBP3, LTBP4, LTF, LUC7L, LUC7L2, LUC7L3, LUM, LUZP1, LY6E, LYPLA2, LYZ, LZIC, LZTFL1, MACF1, MACROH2A1, MAD1L1, MAFF, MAGEA4, MAGED1, MAGED2, MAGOHB, MALRD1, MALT1, MAN1A1, MAN2B1, MANF, MAP1B, MAP2K2, MAP3K2, MAP4, MAP7D1, MAP7D2, MAPK1, MAPK1IP1L, MAPRE1, MAPRE2, MARCKS, MARCKSL1, MASP1, MAT2A, MATN1, MATN3, MATR3, MAX, MB, MBNL1, MBNL2, MCAM, MCFD2, MCM2, MCM3, MCM4, MCM5, MCM6, MCM7, MDC1, MDH1, MDH2, ME1, MEA1, MECP2, MED15, MED29, MED4, MEGF10, MESD, MET, METAP2, METRNL, MFAP1, MFAP2, MFAP5, MFGE8, MGAT1, MGAT2, MGAT5, MGP, MIA, MIA3, MICB, MID1, MIER1, MIF, MINPP1, MIX23, MKI67, MLPH, MME, MMP1, MMP14, MMP15, MMP16, MMP2, MMP8, MMP9, MOCS3, MORC3, MPRIP, MRC2, MRFAP1, MRGBP, MRI1, MRPL11, MRPL12, MRTO4, MSH2, MSH6, MSN, MSRB3, MST1, MT1F, MT2A, MTA2, MTAP, MTDH, MTHFD1, MTHFD2, MTPN, MTREX, MUC16, MUC5AC, MUC5B, MVP, MXI1, MYADM, MYCBP, MYDGF, MYH1, MYH10, MYH14, MYH9, MYL6, MYL6B, MYL9, MYLK, MYO1B, MYO1C, MYOF, NAA10, NAA50, NACA, NAE1, NAGA, NAGK, NAMPT, NANS, NAP1L1, NAP1L4, NAPA, NARS1, NASP, NBEA, NBL1, NCAM1, NCAPD2, NCAPG, NCAPH, NCBP1, NCBP2, NCCRP1, NDE1, NDRG1, NDRG2, NDRG3, NDUFS1, NDUFS3, NDUFV2, NECTIN1, NECTIN2, NEDD8, NENF, NEO1, NES, NEU1, NEXN, NFASC, NFKBIB, NFU1, NHERF1, NHP2, NIBAN2, NICOL1, NID1, NIPBL, NLN, NMB, NMD3, NME1, NMI, NMT1, NNMT, NOAZFP, NOL11, NOLC1, NONO, NOP2, NOP56, NOP58, NOSIP, NOTCH1, NOTCH2, NOTCH3, NPC2, NPEPPS, NPLOC4, NPM1, NPM3, NPTX1, NPTX2, NQO1, NRBP1, NRCAM, NRDC, NRGN, NRP1, NRP2, NSD1, NSF, NSFL1C, NSMCE3, NSRP1, NSUN2, NT5DC1, NT5E, NUCB1, NUCB2, NUCKS1, NUCLEOLIN, NUDC, NUDCD1, NUDCD3, NUDT21, NUDT5, NUDT9, NUFIP2, NUMA1, NUP107, NUP50, NUP54, NUP62, NUP88, NUP93, NUSAP1, NXN, OAF, OBI1, OCIAD1, OGFR, OGN, OGT, OLA1, OLFML3, OPA1, OPTN, OS9, OSBPL9, OSMR, OTUB1, OTUD6B, OXSR1, P3H1, P3H3, P4HA1, P4HA2, P4HB, PA2G4, PABPC1, PABPC4, PABPN1, PACSIN2, PAF1, PAFAH1B1, PAFAH1B2, PAFAH1B3, PAG1, PAICS, PAIP1, PAIP2, PAK2, PALLD, PALM2AKAP2, PAM, PAPSS1, PARK7, PARP1, PARVA, PARVB, PATJ, PAWR, PBDC1, PCBP1, PCBP2, PCDH1, PCDHGC3, PCM1, PCMT1, PCNA, PCNP, PCNT, PCOLCE, PCOLCE2, PCSK5, PCSK6, PCYOX1L, PDAP1, PDCD10, PDCD5, PDCD6IP, PDCL, PDCL3, PDGFD, PDHA1, PDHB, PDIA3, PDIA4, PDIA5, PDIA6, PDLIM1, PDLIM5, PDLIM7, PDRG1, PDXK, PEA15, PEBP1, PEG10, PELO, PELP1, PEPD, PEX19, PEX6, PFAS, PFDN1, PFDN2, PFDN4, PFDN5, PFDN6, PFKL, PFKP, PFN1, PFN2, PGAM1, PGAM4, PGAM5, PGD, PGF, PGK1, PGM1, PGM2, PGM3, PHAX, PHB1, PHB2, PHF14, PHF23, PHF5A, PHF6, PHGDH, PHLDB1, PHLDB2, PHPT1, PI15, PICALM, PIGR, PIN1, PIN4, PINX1, PIP, PIR, PITPNB, PJA2, PKM, PKP1, PLA1A, PLAA, PLAT, PLAUR, PLCB3, PLEC, PLEK, PLEKHO2, PLIN3, PLOD1, PLOD2, PLOD3, PLP2, PLS1, PLS3, PLTP, PLXDC2, PLXNB2, PML, PNISR, PNN, PNP, PODXL2, POF1B, POGZ, POLA1, POLDIP3, POLE3, POLR1C, POLR1F, POLR1G, POLR2E, POLR2H, POLR2I, POLR2K, POSTN, PPA1, PPAT, PPFIBP1, PPIA, PPIB, PPIC, PPID, PPIE, PPIL1, PPIL4, PPL, PPM1B, PPM1F, PPM1G, PPME1, PPP1CA, PPP1CB, PPP1CC, PPP1R10, PPP1R12A, PPP1R12C, PPP1R14B, PPP1R18, PPP1R9B, PPP2CA, PPP2CB, PPP2R1A, PPP2R2A, PPP3R1, PPP4R2, PPP4R3A, PPP5C, PPP6R3, PPT1, PPT2, PQBP1, PRCC, PRDX1, PRDX2, PRDX3, PRDX4, PRDX5, PRDX6, PREP, PRG4, PRH1, PRKAR1A, PRKAR2A, PRKCI, PRKCSH, PRMT1, PRMT5, PRNP, PROCR, PROM1, PROS1, PRP4K, PRPF19, PRPF40A, PRPF8, PRPS1, PRPS2, PRRC2C, PRSS23, PRSS3, PRTG, PSAP, PSAT1, PSIP1, PSMA1, PSMA2, PSMA3, PSMA4, PSMA5, PSMA6, PSMA7, PSMB1, PSMB2, PSMB3, PSMB4, PSMB5, PSMB6, PSMB7, PSMC1, PSMC2, PSMC3, PSMC4, PSMC5, PSMC6, PSMD1, PSMD10, PSMD11, PSMD12, PSMD13, PSMD14, PSMD2, PSMD3, PSMD4, PSMD5, PSMD6, PSMD7, PSMD8, PSMD9, PSME1, PSME2, PSME3, PSME3IP1, PSMF1, PSMG1, PTBP1, PTGES3, PTGFRN, PTGR1, PTK7, PTMA, PTPA, PTPN11, PTPN12, PTPRC, PTPRF, PTPRG, PTPRJ, PTPRK, PTPRM, PTPRS, PTPRZ1, PTX3, PUF60, PURB, PUS7, PVR, PWP1, PXN, PXYLP1, PYGB, PYGL, QDPR, QKI, QPCT, QSOX1, QSOX2, RAB10, RAB14, RAB18, RAB1A, RAB1B, RAB21, RAB2A, RAB3B, RAB5C, RAB7A, RAB8A, RABEP1, RABEP2, RABGAP1, RABGEF1, RABGGTB, RABIF, RABL6, RACK1, RAD21, RAD23A, RAD23B, RAI14, RALY, RAN, RANBP1, RANBP2, RANBP3, RANGAP1, RAP1GDS1, RAPH1, RARS1, RASGRP3, RAVER1, RB1, RBBP4, RBBP5, RBBP6, RBBP7, RBM10, RBM17, RBM25, RBM39, RBM7, RBM8A, RBP4, RBPMS, RBX1, RCC1, RCC2, RCHY1, RCN1, RCN2, RCN3, RDX, RECK, RECQL, REEP5, RELA, RELN, RELT, REXO2, RFC2, RFC4, RGN, RGS10, RHOA, RHOC, RIC1, RIC8A, RIF1, RIPK1, RLIG1, RLIM, RNASE4, RNASET2, RNF114, RNF181, RNF2, RNF20, RNF214, RNF220, RNF7, RNH1, RNPEP, RNPS1, RO60, ROBO1, ROCK2, RPA1, RPA2, RPL10, RPL10A, RPL11, RPL12, RPL13, RPL14, RPL15, RPL17, RPL18, RPL18A, RPL19, RPL21, RPL22, RPL23, RPL23A, RPL24, RPL27, RPL27A, RPL28, RPL29, RPL3, RPL30, RPL31, RPL32, RPL34, RPL35, RPL35A, RPL36, RPL38, RPL4, RPL5, RPL6, RPL7, RPL7A, RPL8, RPL9, RPLP1, RPLP2, RPN1, RPN2, RPRD1B, RPS11, RPS12, RPS13, RPS14, RPS15, RPS15A, RPS16, RPS17, RPS18, RPS19, RPS2, RPS20, RPS21, RPS23, RPS24, RPS25, RPS27, RPS28, RPS29, RPS3, RPS3A, RPS4X, RPS5, RPS6, RPS7, RPS8, RPS9, RPSA, RPUSD2, RRBP1, RRM1, RRM2, RRP1, RRP15, RRP9, RSF1, RSL1D1, RSRC2, RSU1, RTCA, RTF1, RTF2, RTN3, RTN4, RTRAF, RUVBL1, RUVBL2, RYBP, S100A1, S100A10, S100A11, S100A12, S100A13, S100A14, S100A16, S100A6, S100A8, S100A9, S100B, SACS, SAE1, SAFB, SAFB2, SAP30BP, SAR1A, SARNP, SARS2, SART1, SART3, SASH1, SBDS, SBSN, SCAF11, SCAMP3, SCFD1, SCG2, SCOC, SCP2, SCRG1, SCRN1, SDC4, SDCBP, SDE2, SDF2, SDF4, SDHA, SEC13, SEC22B, SEC23A, SEC23B, SEC23IP, SEC24B, SEC24C, SEC31A, SEC61B, SECTM1, SEH1L, SELENOM, SEMA3A, SEMA3B, SEMA3C, SEMA3E, SEMA4B, SEMA5A, SEMA7A, SEMG1, SEMG2, SEPTIN10, SEPTIN11, SEPTIN7, SEPTIN9, SERBP1, SERF2, SERPINA3, SERPINA5, SERPINB12, SERPINB2, SERPINB6, SERPINC1, SERPINE1, SERPINE2, SERPINF1, SERPINH1, SERPINI1, SF1, SF3A1, SF3A2, SF3A3, SF3B1, SF3B2, SF3B3, SF3B4, SF3B6, SFN, SFPQ, SFRP1, SGCE, SGTA, SGTB, SH3BGRL, SH3BGRL3, SH3BP5, SH3GL1, SH3GLB1, SH3KBP1, SHISA5, SHMT1, SHMT2, SHROOM2, SHROOM4, SHTN1, SIKE1, SIL1, SKP1, SLBP, SLC16A1, SLC1A5, SLC1A6, SLC25A11, SLC25A3, SLC2A1, SLC35F6, SLC39A7, SLC3A2, SLC4A1AP, SLC7A5, SLIT1, SMARCA1, SMARCA4, SMARCB1, SMARCC1, SMARCC2, SMARCD2, SMARCE1, SMC1A, SMC2, SMC3, SMC4, SMNDC1, SMPD1, SMPDL3A, SMS, SMU1, SNAP23, SND1, SNRNP200, SNRNP70, SNRPA, SNRPA1, SNRPB2, SNRPC, SNRPD1, SNRPD2, SNRPD3, SNRPE, SNRPF, SNU13, SNX1, SNX12, SNX18, SNX2, SNX3, SNX4, SNX5, SNX6, SOD1, SOD2, SOD3, SON, SORD, SOX9, SP100, SPAG5, SPAG7, SPAG9, SPARC, SPARCL1, SPART, SPATS2L, SPESP1, SPOCK1, SPON1, SPON2, SPP1, SPP2, SPTAN1, SPTBN1, SQSTM1, SRGAP1, SRGN, SRI, SRM, SRP14, SRP54, SRP72, SRP9, SRPX, SRPX2, SRRM1, SRRM2, SRRT, SRSF1, SRSF11, SRSF2, SRSF3, SRSF4, SRSF5, SRSF6, SRSF7, SRSF9, SSB, SSBP1, SSR4, SSRP1, ST6GAL1, STAM, STAM2, STAT1, STAU1, STC1, STC2, STIP1, STK10, STK24, STMN1, STMN2, STOML2, STPG2, STRAP, STRN, STRN3, STRN4, STX12, SUB1, SUCLA2, SUCLG2, SUGT1, SULT1E1, SUMF2, SUMO1, SUMO2, SUPT16H, SUPT5H, SUPT6H, SUSD5, SWAP70, SYAP1, SYF2, SYNCRIP, SYNM, TAC1, TACC1, TACC2, TACC3, TAF7, TAGLN, TAGLN2, TALDO1, TAPBP, TARDBP, TARS1, TASOR, TAX1BP1, TAX1BP3, TBC1D23, TBC1D4, TBC1D5, TBCA, TBCB, TBL1XR1, TBL3, TCEA1, TCEAL4, TCOF1, TCP1, TECR, TERF2IP, TES, TF, TFG, TFPI, TFRC, TG, TGFB1I1, TGFB2, TGFBI, TGFBR3, TGM1, TGM2, TGM3, TGOLN2, THAP9, THBS1, THBS2, THBS4, THOP1, THRAP3, THUMPD1, THUMPD3, TIA1, TIE1, TIGAR, TIMM13, TIMM50, TIMM8A, TIMM8B, TIMP1, TIMP2, TIMP3, TIPIN, TIPRL, TJAP1, TJP1, TJP2, TKFC, TKT, TKTL2, TLN1, TMA7, TMED7, TMEM263, TMF1, TMOD3, TMPO, TMSB4X, TMX3, TNC, TNFAIP6, TNFRSF10B, TNFRSF12A, TNFRSF1A, TNFSF4, TNIP1, TNPO1, TNRC6B, TNS3, TOMM22, TOP1, TOP2A, TOR1AIP1, TOR1AIP2, TOR1B, TP53BP1, TPD52, TPD52L1, TPD52L2, TPI1, TPM1, TPM2, TPM3, TPM4, TPP1, TPP2, TPR, TPT1, TPX2, TRA2A, TRA2B, TRAFD1, TRAP1, TRAPPC3, TRIM16, TRIM25, TRIM28, TRIM33, TRIM44, TRIOBP, TRIP13, TRIP6, TRIR, TRMT1, TRMT6, TRRAP, TSC22D1, TSC22D2, TSG101, TSN, TSPYL2, TTC1, TTN, TUBA1B, TUBA1C, TUBA4A, TUBAL3, TUBB, TUBB2A, TUBB2B, TUBB3, TUBB4B, TUBB6, TUBB8, TUFM, TUFT1, TWF1, TWF2, TWSG1, TXLNA, TXLNG, TXN, TXNDC12, TXNDC15, TXNDC17, TXNDC5, TXNDC9, TXNL1, TXNRD1, TYMS, TYRO3, U2AF2, U2SURP, UAP1, UBA1, UBA2, UBA3, UBA5, UBAP2, UBAP2L, UBE2A, UBE2C, UBE2E2, UBE2K, UBE2L3, UBE2M, UBE2N, UBE2O, UBE2R2, UBE2S, UBE3A, UBQLN1, UBQLN2, UBR4, UBR5, UBR7, UBXN1, UBXN7, UCHL1, UCHL3, UCHL5, UFL1, UFM1, UGDH, UGGT1, UGP2, UHRF1, UMPS, UPF1, UPP1, UQCRC2, UQCRH, URI1, USO1, USP11, USP14, USP15, USP36, USP5, USP7, UTP14A, UTP18, UTRN, UTS2, UXS1, VAMP3, VAPA, VARS1, VASN, VASP, VAT1, VBP1, VCL, VCP, VCPIP1, VDAC2, VEGFA, VGF, VIM, VNN1, VNN2, VPS26A, VPS29, VPS35, VPS37B, VTA1, VTN, VWA1, VWF, WARS1, WASF2, WASL, WBP11, WBP2, WDHD1, WDR1, WDR12, WDR18, WDR26, WDR43, WDR44, WDR5, WDR77, WNK1, WNT5A, WRNIP1, WTAP, XIAP, XIRP1, XIRP2, XPNPEP1, XPO1, XRCC4, XRCC5, XRCC6, XRN2, XTBD1, XYLT1, YAF2, YAP1, YARS1, YBX1, YBX3, YJU2, YTHDC1, YTHDF2, YWHAB, YWHAE, YWHAG, YWHAH, YWHAQ, YWHAZ, YY1, ZC3H11A, ZC3H13, ZC3H15, ZC3H18, ZC3H4, ZC3HAV1, ZC3HAV1L, ZEB1, ZFAND3, ZFAND5, ZFAND6, ZFYVE19, ZMYND8, ZNF148, ZNF207, ZNF217, ZNF234, ZNF326, ZNF428, ZNF580, ZNF598, ZNF622, ZNF787, ZNF830, ZNHIT6, ZNRD2, ZPR1, ZRANB2, ZYX

Column: pr1c00743_si_002.xlsx-Datasets_for_Fig_4A_4C-IDs_in_at_least_3_reps_after_filtering_against_methionine_control
Caption: pr1c00743_si_002.xlsx
Genes (194): A2M, ACP5, ACTC1, ADAM10, ADAM9, ADAMTS1, ADAMTS13, AGRN, APLP2, APOD, APOE, ATF6, AXL, AZGP1, B2M, BGN, BMP1, BST1, CALM3, CALR, CALU, CCN2, CD44, CDH2, CFI, CGREF1, CHRDL1, CLSTN1, CLTC, COCH, COL4A1, COL4A2, COL5A2, COL6A1, COL6A2, COL8A1, COL9A3, COLGALT1, CORO1A, CRIM1, CSF1, CSPG4, CST3, CTHRC1, CTSA, CTSB, CTSD, CTSZ, CUTA, DAG1, DNAJB11, ECM1, EFEMP1, EFNA5, ENPP2, ERP29, FAM3C, FAT1, FKBP10, FLRT3, FLT1, FN1, FST, FSTL1, GANAB, GDF15, GLG1, GPC1, GPC6, GPNMB, GRN, GSN, GSTM2, HEXA, HEXB, HLA-A, HMCN1, HSP90AB1, HSP90B1, HSPA13, HSPA1B, HSPA6, HSPG2, HTRA1, HYOU1, IFI30, IGFBP2, IGFBP3, IGFBP4, IL1RAP, INHBA, ITM2B, JAG1, KIAA0319L, L1CAM, LAMA1, LAMA4, LAMB1, LAMB2, LAMC1, LGALS3BP, LGMN, LMAN2, LOXL2, LOXL3, LOXL4, LPL, LTBP3, LUM, MASP1, MDH1, MFAP2, MGAT2, MGP, MIA, MIF, MINPP1, MMP1, MMP2, MMP8, MYDGF, NID1, NOTCH2, NRP2, NUCB1, NUCB2, OAF, OLFML3, OS9, P4HA2, P4HB, PAM, PCDH1, PCOLCE, PCOLCE2, PDIA3, PFN1, PI15, PLAT, PLAUR, PLOD1, PLOD3, POSTN, PPIB, PRDX1, PRDX6, PRKCSH, PRNP, PROCR, PROS1, PSAP, PTGFRN, PTPRF, PTPRG, PVR, QPCT, QSOX1, RAP1B, RCN3, RNASET2, SCG2, SCRG1, SDF4, SEMA3A, SEMA7A, SERPINA3, SERPINE2, SERPINF1, SFRP1, SLC3A2, SMPD1, SOD3, SPARC, SPOCK1, SPP1, SRPX, SUMF2, TAC1, TGFBI, TGM3, THBS1, TIMP2, TNC, TNFAIP6, TPP1, TXNDC5, TYRO3, ULBP2, UTS2, UXS1, VASP, VGF, VIM, VPS37B

Column: pr1c00743_si_002.xlsx-Datasets_for_Fig_4A_4C-Unnamed_6
Caption: pr1c00743_si_002.xlsx
Genes (282): A2M, ACE, ACP5, ADAM9, ADAMTS1, ADGRG6, AEBP1, AGRN, ANXA1, APLP2, APOC3, APOD, APOE, APP, ASPN, ATF6, ATRN, AXL, AZGP1, B2M, B4GALT1, B4GALT4, B4GALT5, B4GAT1, BGN, BMP1, BST1, C1QTNF3, C1R, C2, C3, C4A, CA12, CALU, CANX, CBLN4, CCN1, CCN2, CD44, CDH2, CFI, CFL1, CGREF1, CHRDL1, CHST11, CLIC1, CLSTN1, CLTC, COCH, COL18A1, COL4A2, COL5A2, COL6A1, COL6A2, COL8A1, COLGALT1, COTL1, CRIM1, CSF1, CSPG4, CST3, CTHRC1, CTSA, CTSB, CTSC, CTSD, CTSF, CTSZ, CUTA, DAG1, DNAJB11, DNAJB9, DNASE2, ECM1, EEF2, EFEMP1, EHBP1L1, EMILIN1, ENO1, ERAP1, ERO1B, ERP29, F13A1, FAM3C, FAT1, FERMT3, FKBP10, FLNA, FLRT3, FLT1, FN1, FST, GAL, GALNT2, GAPDH, GDF15, GFPT1, GGH, GLG1, GM2A, GPC1, GPC6, GPNMB, GPX3, GRN, GSN, GSTM2, HAPLN3, HEXA, HEXB, HGD, HLA-A, HLA-C, HMCN1, HMGB1, HSP90AA1, HSP90AB1, HSP90B1, HSPA13, HSPA1B, HSPA5, HSPA6, HSPA8, HSPG2, HTRA1, HYOU1, ICAM1, IFI30, IGF2, IGF2R, IGFALS, IGFBP3, IGFBP4, IL1RAP, IL24, ILK, INHBA, ITM2B, JAG1, KIAA0319L, KPNB1, L1CAM, LAMA1, LAMB1, LAMB2, LAMC1, LDHA, LDHB, LGALS3, LGALS3BP, LGMN, LIMS1, LIPA, LMAN2, LOXL2, LOXL3, LOXL4, LPL, LRP1, LTBP3, LUM, MAN1A1, MAN2B1, MASP1, MBNL1, MCAM, MDH1, MET, MFAP2, MGAT5, MGP, MIF, MINPP1, MMP1, MMP2, MMP8, MYDGF, NAP1L1, NDRG2, NFASC, NID1, NOMO1, NOTCH1, NOTCH2, NPC2, NRP1, NRP2, NUCB1, NUCB2, OAF, OLFML3, OS9, OSMR, P4HA1, PAM, PCDH1, PCOLCE, PCOLCE2, PDIA3, PDIA4, PDIA6, PGAM1, PGK1, PI15, PKM, PLAT, PLAUR, PLOD1, PLOD3, PLTP, PPIB, PPID, PPP2R1A, PPT1, PRDX1, PRDX6, PRKCSH, PRNP, PROCR, PROS1, PSAP, PSME1, PSME2, PTGFRN, PTPRF, PTPRG, PTPRS, PTX3, PVR, PYGB, QSOX1, RAB6B, RAN, RAP1B, RCN3, SCRG1, SDC4, SDF4, SEMA3A, SEMA7A, SERPINA3, SERPINE2, SERPINF1, SFRP1, SIL1, SLC3A2, SLIT1, SMPD1, SOD3, SORD, SPARC, SPOCK1, SPON2, SPP1, SRPX, SUMF2, TAC1, TG, TGFBI, TGM3, THBS1, TIMP2, TNC, TNFAIP6, TPI1, TPP1, TUBA4A, TUBB, TYRO3, ULBP2, UTS2, UXS1, VASN, VGF, VIM, VNN1, VPS37B, VWA1, XIRP2, YBX1, YWHAB, YWHAQ

Column: pr1c00743_si_002.xlsx-Datasets_for_Fig_4A_4C-Unnamed_7
Caption: pr1c00743_si_002.xlsx
Genes (260): A2M, ACP5, ADAM10, ADAM9, ADAMTS1, ADAMTS4, AEBP1, ALDOC, ANTXR1, ANXA1, APLP2, APOD, APOE, APP, ATF6, ATP6AP2, ATRN, AZGP1, B4GALT1, B4GALT5, BGN, BMP1, BST1, C1QTNF3, C1R, C1S, C2, C3, C4A, CALM3, CALR, CALU, CCN1, CCN2, CD74, CDH2, CFI, CFL1, CGREF1, CHRDL1, CHST11, CLIC1, CLSTN1, CLTC, COCH, COL19A1, COL4A1, COL4A2, COL5A2, COL6A1, COL6A2, COL8A1, COLGALT1, CRIM1, CSF1, CST3, CTHRC1, CTSA, CTSC, CTSD, CTSZ, CUTA, DAG1, DNAJB11, DNAJB9, DNASE2, ECM1, EFNA5, EHBP1L1, EMILIN1, ENPP2, ERO1B, ERP29, FAM3C, FAT1, FKBP10, FLNA, FLRT3, FLT1, FN1, FSIP2, FST, GALNT2, GANAB, GDF15, GFPT1, GGH, GLG1, GM2A, GOLM2, GPC1, GPNMB, GRN, GSN, HAPLN1, HAPLN3, HEXA, HEXB, HLA-A, HLA-G, HMGB1, HNRNPA2B1, HSP90AA1, HSP90AB1, HSP90B1, HSPA13, HSPA1B, HSPA6, HSPA8, HSPG2, HTRA1, HYOU1, ICAM1, ICOSLG, IDH1, IFI30, IGF2, IGFALS, IGFBP2, IGFBP3, IGFBP4, IL1RAP, IL6ST, INHBA, ITGA2, ITM2B, JAG1, KIAA0319L, L1CAM, LAMA1, LAMB1, LAMB2, LAMC1, LDHA, LDLR, LGALS3BP, LGMN, LMNA, LOXL2, LOXL3, LOXL4, LPL, LRP1, LTBP3, LUM, MASP1, MCAM, MDH1, MET, MFAP2, MIA, MIF, MINPP1, MMP1, MMP2, MMP8, MYDGF, NAP1L1, NBEA, NID1, NOMO1, NOTCH1, NOTCH2, NRCAM, NRP1, NRP2, NUCB1, NUCB2, OAF, OLFML3, OS9, P4HA1, P4HA2, P4HB, PAM, PCDH1, PCOLCE, PCOLCE2, PDIA3, PDIA4, PDIA6, PFN1, PGK1, PI15, PKM, PLAT, PLAUR, PLOD1, PLOD3, PLTP, PPIB, PPT1, PRDX6, PRKCSH, PRNP, PROCR, PROS1, PRSS23, PSAP, PSMA6, PTGFRN, PTPRF, PTX3, PVR, PYGL, QSOX1, RAC1, RAN, RAP1B, RCN3, RNASET2, S100A6, SCG2, SCRG1, SDC4, SDF4, SEMA3A, SEMA7A, SERPINA3, SERPINE2, SERPINF1, SFRP1, SLC3A2, SOD3, SPARC, SPOCK1, SPON2, SPP1, SRPX, SUMF2, TAC1, TGFBI, THBS1, TIMP1, TIMP2, TIMP3, TKT, TNC, TNFAIP6, TPP1, TUBB, TXNDC5, TYRO3, ULBP2, UTS2, UXS1, VASN, VASP, VCL, VGF, VIM, VNN1, VPS37B, VWA1, XIRP2, YBX1, YWHAE, YWHAG, YWHAQ, YWHAZ

Column: pr1c00743_si_002.xlsx-Datasets_for_Fig_4A_4C-Extracted_datasets_after_analysis_in_the_columns_F-G-H; pr1c00743_si_002.xlsx-Treatment_specific_changes-Unnamed_4
Caption: pr1c00743_si_002.xlsx
Genes (16): AGRN, AXL, B2M, CD44, CSPG4, CTSB, EFEMP1, GPC6, GSTM2, HMCN1, LMAN2, MGP, PRDX1, PTPRG, SMPD1, TGM3

Column: pr1c00743_si_002.xlsx-Datasets_for_Fig_4A_4C-Unnamed_12; pr1c00743_si_002.xlsx-Treatment_specific_changes-Absent_after_treatment_compared_to_untreated_control_after_filtered_against_methionine_control_at_least_3_valid_values_per_condition
Caption: pr1c00743_si_002.xlsx
Genes (16): ADAM10, CALM3, CALR, COL4A1, EFNA5, ENPP2, GANAB, IGFBP2, MIA, P4HA2, P4HB, PFN1, RNASET2, SCG2, TXNDC5, VASP

Column: pr1c00743_si_002.xlsx-Datasets_for_Fig_4A_4C-Unnamed_13
Caption: pr1c00743_si_002.xlsx
Genes (32): ADAMTS4, ALDOC, ANTXR1, ATP6AP2, C1S, CD74, COL19A1, FSIP2, GOLM2, HAPLN1, HLA-G, HNRNPA2B1, ICOSLG, IDH1, IL6ST, ITGA2, LDLR, LMNA, NBEA, NRCAM, PRSS23, PSMA6, PYGL, RAC1, S100A6, TIMP1, TIMP3, TKT, VCL, YWHAE, YWHAG, YWHAZ
